Paper: PMC6170505
Source: Rummagene, which extracts columns of genes from supplementary tables. Genes are given as human symbols even where the study used another organism, and not in the table's order.

Column: rsob180079supp1.docx-5-Gene
Caption: Supplementary tables and figures
Genes (52): CD5, CD274, SEMA4D, IGF2R, LY75, P4HB, CD3D, VDAC3, HLA-DPB1, LGALS1, ITGB3, ITGB1, HSP90B1, ITGB2, HSPA5, HSPA8, TCIRG1, CD79B, BST2, HLA-DRB4, HLA-DRB1, TFRC, CD180, ITGA4, VDAC2, LAMP3, PTPRJ, CD22, M6PR, IL2RG, ADAM10, CD44, LAMP1, TGFB1, ICAM1, SORT1, ITGAM, ITGAX, CD96, LAMP2, PECAM1, CD38, SLC7A5, SLC3A2, ITGAL, ITGA5, CD74, PRDX1, HLA-DRA, PDIA3, CD48, SLC4A1
